Source: Rummagene, which extracts columns of genes from supplementary tables. Genes are given as human symbols even where the study used another organism, and not in the table's order.

Genes (100): ACAP1, AFF3, AHI1, ANKRD55, APIP, ASPH, ATP6V1D, BACH2, BLTP1, CAMLG, CCDC88B, CCNT2, CD226, CD83, CD86, CLMB, CMC1, COG6, CSK, CTLA4, DEXI, DGKQ, DOK4, ECT2L, EXOC2, FAM167A, FIGNL1, GGPS1, GHITM, HOXA3, HSPA6, IKBKB, IKBKE, IKZF3, IL12RB2, IL20RB, IL2RA, IL33R, IL7R, INPP5B, IRF5, KLF2, LBH, LRRC25, LRRC37A, MACIR, MANBA, MTF2, NAB1, NEK7, NSF, OPTN, P3H1, PAQR5, PDHB, PHF19, PHGDH, PPARG, PPIL1, PRAG1, PTPN22, PTTG1, QRSL1, RASGRP1, RERE, RFTN2, RGS1, RTKN2, SEH1L, SH2B3, SLC15A4, SLC25A19, SLC5A2, SMG7, SNRPC, SNX32, SPAG16, SPPL3, SPRED2, ST8SIA4, SYNGR1, TAPT1, TGFBR1, TIMCC, TMEM200A, TMEM39A, TMEM80, TNIP1, TRAF3, TRIM38, TRIM59, TYK2, UBE2L3, UBE4A, UBLCP1, WDFY4, WDR1, XKR6, ZBTB37, ZNF831
Column: 41467_2023_36306_MOESM9_ESM.xlsx-Sheet1-Unnamed_4
Caption: TWAS associations at 10**6**  Supplementary Data 6

Genes (87): ABCC4, ACTRT3, ADAMTS2, AHNAK2, AP3D1, ARHGAP15, ATP5MK, ATXN1, BCL2L11, BMP2K, C4A, CCL24, CCND2, CD40, CD58, CDH23, CDKN1B, CLYBL, CNBP, COPS3, COQ2, DGUOK, DKKL1, DRAM1, DSE, DTWD2, EDAR, ELF1, ETV3, FBN2, FCHSD2, GALC, GPR78, GRB14, GTF2H1, GTF2IRD1, HLA-DPB1, ID2, IPCEF1, JAK2, KCNE4, KISS1R, KIT, KLHL9, LEF1, LPP, LRRK1, LYN, MCM6, MRPS9, MSC, NADSYN1, NFATC1, NR2F2, PAH, PDCD4, PGS1, PKIA, PLD2, PLSCR5, PPP6R1, PRKCB, RAD50, RASGRP3, RCBTB1, REL, RGS9BP, RNF114, RNPEP, RYBP, SDF4, SFMBT2, SH3BP2, SIGLEC14, SIRPB1, SMYD3, STIM1, TERT, TNFSF14, TPCN2, TSPAN3, TYRP1, USP18, WNT5B, ZFP90, ZMIZ1, ZSCAN23
Column: 41467_2023_36306_MOESM8_ESM.xlsx-Sup_Data_5-Unnamed_2
Caption: significant P values for the remaining 13 loci (highest P value = 8.19 × 10−**5**)  Supplementary Data 5

Genes (16): AHI1, ASPRV1, CAMK1D, CCDC88B, CD83, CLNK, EAF2, L3MBTL3, MGAT5, MKRN2, NOTCH2, NSF, PAM, RPAP2, TRAF1, ZNF831
Column: 41467_2023_Article_36306.nxml--Mapped_gene
Caption: genes of each top variant at novel locus using Open Targets Genetics database (Accessed 2**1**)  List of sentinel variants at sixteen replicable novel loci from the multi-ancestry and multi-trait meta-analysisMKRN2CCDC88BRPAP2TRAF1MGAT5EAF2PAMAHI1CLNKZNF831NSFCD83NOTCH2CAMK1DL3MBTL3ASPRV1

Genes (74): ACAP1, ADGRE3, AFF3, AHI1, ANKRD6, ARHGAP18, BBS7, CCDC116, CCDC28A, CCSER2, CD28, CD44, CDC37, CDHR5, CFAP91, CSNK2A2, DGKQ, DHTKD1, DOK6, DPP4, DYRK3, ERCC6, FBXL5, FCRLA, FIGNL1, GALNT12, GFI1, GFPT1, GLCE, GOSR2, GRB2, HIBADH, IL1R1, IL7R, IRF4, IRF5, KIAA0513, LHFPL6, LRRC25, MCUR1, MKRN2, MPI, MSRA, MYC, NCF2, NET1, OVOL1, PARP15, POP5, PPARD, PPIP5K2, PTPN2, PXK, RAB1A, RC3H1, RGS2, RIMKLA, RTKN2, RTN4IP1, SCHIP1, SKP1, SLC15A4, SLC35D1, SLU7, SMIM19, SYNGR1, TAF11, TBCE, TCOF1, TRAF1, TRIM38, VAPB, WARS2, ZPBP2
Column: 41467_2023_36306_MOESM10_ESM.xlsx-Sup_Data_7-Unnamed_4
Caption: TWAS associations at 106 GWAS loci are reported in Supplementary Data 6 and **7**  Supplementary Data 7

Genes (170): ACAP1, ADO, ADRA1B, AFF3, AHCYL2, AHI1, ANKRD55, ANXA6, APIP, ARHGAP22, ARHGAP27, ARHGAP31, ARID5B, ARPC5, ASPRV1, ATP6V1G3, BACH2, BANK1, BLK, BLTP1, BLTP3A, BTN3A2, CALU, CAMK1D, CARMIL1, CCDC88B, CD226, CD28, CD44, CD83, CDC37, CDKN1A, CFH, CLNK, COG6, CSNK2A2, CTLA4, CTSB, CTSW, CX3CL1, CYP4F3, DCLRE1B, DEF6, DEFB134, DEXI, EAF2, EOMES, ERI1, ETS1, ETV7, FAM167A, FAP, FASLG, FBXL20, FCGR2A, FCGR2B, FDFT1, GDI2, GLS, GMNN, GRB2, GSDMB, H2BC5, H4C8, HIBCH, HIVEP3, ICAM1, ICAM3, IDUA, IFNGR1, IKBKB, IKZF1, IKZF2, IKZF3, IL12A, IL12RB2, IL19, IL20RB, IL21, IL2RA, IL33R, IL7R, IQCJ-SCHIP1, IRF4, IRF5, IRF8, ITGAX, JAZF1, KRI1, L3MBTL3, LAMC2, LBH, LDB2, LRIT2, LRRC25, LRRC56, LYST, MANBA, MAP3K11, MFHAS1, MFSD6, MGAT5, MKRN2, MPI, MSRA, MYC, MYO1B, NAB1, NCF2, NEMP2, NKAIN3, NOTCH2, NR4A3, NRG3, NSF, OVOL1, PAM, PHLDB1, PHTF1, PLCL1, POGLUT1, PRAG1, PRDM1, PRDX6, PRR14, PTPN2, PTPN22, PTPRC, PXK, RASGRP1, RERE, RGS1, RMI2, RPAP2, RTKN2, SCGN, SF3A3, SH2B3, SLC15A4, SLC17A3, SLU7, SMG7, SNRPC, SPPL3, SPRED2, ST8SIA4, STAT1, STAT4, SYNGR1, TIMP4, TLE3, TMEM80, TNFAIP3, TNFSF4, TNIP1, TNPO3, TRAF1, TRAF3, TREH, TRIM38, TSEN54, TSPAN33, TYK2, UBE2B, UBE2L3, UBLCP1, WDFY4, ZBED8, ZFP36L1, ZNF831
Column: 41467_2023_36306_MOESM5_ESM.xlsx-Sup_Data_2-Unnamed_7
Caption: and Quantile-Quantile (QQ) plot for multi-ancestry and multi-trait meta-analysis (MAMT) for SLE in Fig. **2**  Supplementary Data 2

Paper: PMC9905560
